Paper: PMC7452086
Gene lists read by software from the paper's tables and supplementary files (Rummagene). Names were converted to human gene symbols, whatever the organism studied; row order is not kept.

Column: mmc2.xlsx-376_A_B_WT_target_selection-Unnamed_1
Caption: WT-miR-411-5p and ED-miR-376c-3p, and B cell lymphoma 2 (BCL2, target of ED-miR-376c-3p and ED-miR-381-3p) (**Table S5**)  Table S5. Putative Targets of WT-MicroRNAs or ED-MicroRNAs Involved in One or More Selected Processes Related to the Response to Ischemia
Genes (126): ADAM12, ADIPOQ, ADIPOR2, AGO2, AKT3, ANGPT2, AXL, BNC1, CCR5, CEBPB, CERS2, CH25H, CHL1, COL3A1, COL8A2, CRB2, CTC1, CXCL13, CXCL5, DLX5, DST, EFHC1, EPAS1, EREG, F7, F9, FGF2, FGF9, FOXO4, GCSAM, GNA12, GPC6, GSKIP, HAS2, HBEGF, HES5, HIF3A, IGF1R, IREB2, ITGA2, ITGAV, JAGN1, JCAD, KAT2B, LDLRAP1, LIFR, LOX, LRP2, MAP3K1, MDGA1, MEGF10, MPZL1, MRTFB, MYH9, MYO5A, NAA15, NANOS1, NCOR1, NDNF, NFIB, NIPBL, NKX3-1, NOS1, NUS1, ONECUT2, OSMR, OTULIN, PAX7, PCSK5, PDCD2, PDGFC, PDGFRA, PDK3, PECAM1, PGGT1B, PGR, PIK3C2B, PKHD1, PKN2, PLAG1, PLXDC1, PPARA, PRKCE, PRKCI, PTGER3, PTGIS, RAB27A, RAP2B, REST, RND2, ROCK2, SALL1, SCAI, SCG2, SCYL2, SDHD, SEMA3C, SEMA3D, SEMA5A, SEMA6A, SH3BP4, SHC4, SIX4, SMAD2, SOX7, SP6, SRGAP3, STARD13, STAT5A, STC1, STRN, SYNPO2, TGFBR1, TIAM1, TMEM100, TMEM201, TNFAIP6, TNFRSF9, TNFSF13B, TRABD2B, UBASH3B, UBE2A, UNK, USP47, USP8, WDR77

Column: mmc2.xlsx-376_A_B_ED_target_selection-Unnamed_1
Genes (142): ACER3, ACVR1B, ACVR1C, ADCYAP1, AHR, AKT2, ALKBH1, AMOTL1, ARHGAP24, BMP2, BTC, C9, CCL11, CCL22, CCN1, CCN4, CCNG1, CCPG1, CCR1, CDC73, CDH17, CDH19, CDKN2B, CEMIP, CHRNB2, CNTN2, COL4A3, COL5A1, CSF1, CTLA4, CX3CL1, CXCL12, CXCR1, CXCR2, CYBB, CYP1B1, CYP7B1, DCBLD2, DPYSL3, ELMO1, EPHA4, ERAP1, F2RL2, FABP4, FAM107A, FERMT1, FGF1, FMNL3, FNDC3B, GNA13, GPRC5B, HAVCR2, HTR2B, ICMT, IFT52, IL12B, IL2RA, IL33R, ISL1, ITGA9, ITGB3, KANK2, KCNA5, KIT, KLF13, KREMEN1, KRT6A, LECT2, LEP, LIMCH1, LRP4, LRP6, MAP2K1, MMP24, MMRN2, MYCN, NACC2, NAMPT, NANOG, NEXMIF, NGFR, NUDT16, PDE3B, PHOX2B, PIK3CA, PLAU, PLEK, PLXNA2, PLXNA4, PPARGC1A, PPM1A, PPP1R9B, PRC1, PRKDC, PRKN, PRKX, PTAFR, PTGS2, PTPN14, PTPRG, RABGEF1, RAD51B, RAMP3, RNF187, RNF7, ROCK1, RPS6KB1, RXFP2, SAPCD2, SASH1, SELE, SELENON, SELL, SEMA3A, SERPIND1, SHOX2, SLC25A5, SOCS7, SOD2, SOSTDC1, SOX10, SPN, SRSF6, ST8SIA1, STAT5B, STXBP4, SYF2, SYT11, SYT7, TACR1, TCF7L2, TFDP1, TFRC, TMEM170B, TRIM35, VAX1, WASF2, WDR44, WLS, WNT3A, WNT4, XIAP

Column: mmc2.xlsx-376_C_WT_target_selection-Unnamed_1
Genes (110): ABR, ACVR1C, ADIPOR2, ADRA2A, AJUBA, ARHGEF5, BMI1, CDH9, CEBPB, CH25H, CLEC14A, CLMN, COL4A3, CSNK1G1, CXADR, CXCL1, CXCL16, CXCL2, CXCL5, CXCR2, DCN, DICER1, DKK2, DLL1, EDN1, ENPEP, EPAS1, ETV5, FGF2, FZD1, GPC6, GPM6A, GREM1, GSDME, HBEGF, HIF3A, HRH1, IGF1R, IL2, ING5, INSM1, ISL1, ITGA6, KCND2, KDM4C, KDM5B, KLF11, LIMCH1, LMX1A, LNPK, LRP8, MCTP1, MEGF10, MMP2, MOSPD2, NCAM1, NEXMIF, NKD1, NKX3-1, NRXN3, OGT, PAPSS2, PARVA, PCSK5, PDE3B, PHIP, PHLDA2, PKHD1, PKN2, PLAA, PRDX3, PRNP, PTPRB, RAB27A, RABGEF1, RNASEH2B, RPS6KB1, RSPO3, SCAI, SEMA3A, SEMA3D, SEMA5A, SIAH2, SIX4, SPIN1, SPP1, SSH1, ST8SIA1, STAT5A, STRN, SYF2, TBX18, TGFA, TGFB2, TGFBR1, THSD7A, TIGAR, TMEM170B, TNFAIP6, TNN, TRAF6, TTBK2, TWSG1, VCAM1, VHL, VLDLR, WARS1, WDR44, ZRANB1, ZSWIM6

Column: mmc2.xlsx-376_C_ED_target_selection-Unnamed_1
Genes (182): ABHD2, ABL2, ADAMTS1, ADAMTS18, ADRB1, ADRB2, ALKBH1, AMOT, ANP32B, AP3B1, APOLD1, ARG1, ASTN1, ATP6V1C2, ATXN1L, BACH1, BCL2, BMP7, C5AR1, CCDC88A, CCPG1, CD109, CD28, CD34, CDC73, CDH2, CDH6, CELSR3, CEMIP, CFLAR, CLDN7, CLIC4, CNBP, CNTF, COL4A2, COL4A4, COL8A2, CTCF, CXCL9, DCBLD2, DHCR24, DNAJA3, E2F2, EDA, F13A1, F3, F7, FBLN1, FCGR2B, FGF1, FGF5, FOXF1, FOXG1, FOXO3, FUT8, FZD3, GATA6, GCNT2, GJA1, GLI3, GLUL, GPAM, GPR173, GRB10, HAS2, HILPDA, HIPK2, HK2, HNF4A, HPS1, HPS5, HYAL1, IRS1, ITGA1, ITGAM, JAK2, JAM3, KCNA5, KIF3A, KIFAP3, LIMD1, LIN28A, LMO4, LMX1B, LRP4, LRP6, MAP4K4, MAPT, MBD2, MLLT3, MPZL1, MSN, MTCH2, MYD88, MYOG, NAV1, NCCRP1, NF2, NFATC3, NPY5R, OTULIN, PDE4D, PDPK1, PGK1, PHACTR4, PIK3C2A, PIP5K1C, PLA2G2D, PLAT, PLEC, PLXNA1, POFUT3, POPDC1, POU3F2, POU4F1, PPARA, PRKCI, PRKN, PTAFR, PTGDR2, PTP4A1, PTPRM, PURA, RAB11A, RAC1, RAP2B, RAPGEF3, RASGRF1, RB1, RCC2, REG3G, REST, RHOJ, RND2, RNF41, ROR2, RPS6KA2, RPTOR, RUFY3, S1PR1, SASH3, SDCBP, SEMA3G, SEMA6A, SHISA6, SHTN1, SLC25A27, SLIT1, SNAI2, SOCS7, SOX18, SOX2, SOX4, SP6, SPAG9, SPRED1, SRSF6, SSH2, STC1, STK26, TFAP2B, TGFBR2, THBS1, TLR4, TNFRSF9, TNFSF13B, TNKS, TRIM35, TRPM2, TSC1, UBE2A, UFL1, USP9X, VASH1, VCL, VDR, VIPR2, VPS35, WASF2, XIAP, ZC3H12D, ZNRF3

Column: mmc2.xlsx-381_WT_target_selection-Unnamed_1
Genes (178): ACE2, ACTR3, ACVR1, ACVR1C, ADAM17, ADAMTS9, ADRA2A, AGO1, AHR, ARRB1, ARSB, AUTS2, AXL, BAP1, BEX4, BIRC6, BLOC1S6, BNC1, BRD7, BRIP1, CACUL1, CAV2, CCN4, CCND2, CCNJL, CCPG1, CDC73, CEBPA, CLCF1, CNOT7, COL4A1, COL4A3, CORO1C, CTCF, CXCL3, CXCR4, CXCR6, CYP1B1, DCBLD2, DLC1, DNAJB2, DPYSL3, E2F2, ECM1, EFNB2, ENPP4, EPB41L5, EPHA3, EPHA4, EPN2, ERAP1, ESM1, ESR1, ETV3, F2RL2, F3, F9, FBXO45, FCGR2B, FGF1, FLRT3, GDF11, GLI3, GNA13, GNAI3, GPC6, HBEGF, HDAC2, HES1, HIF1AN, HIF3A, HK2, HMGB1, HNRNPU, HRH1, IGF1R, IL13, IL1R1, INCA1, IREB2, ITGAV, ITGB8, JAG1, JAK2, KCND2, KCTD10, KDM5B, KIF3A, KLB, KLF3, KLF9, LGALS8, LIN28A, LMO4, LOX, LZTS2, MATN2, MDM2, MET, MIA3, MLLT3, MMP24, MRTFB, MTSS1, MYCN, MYH9, NCAM1, NEXMIF, NINJ1, NLK, NOS1, NRAS, NXN, PAFAH1B1, PDGFC, PDK3, PDS5B, PEX13, PGR, PHIP, PIK3C2A, PIK3C2B, PLAG1, PLXNA4, POPDC1, POU4F1, PPM1A, PRDX3, PRKCA, PRKDC, PRRX1, PSEN1, PTGS2, PTP4A1, PTPRO, PURA, RAB27A, RAP2B, RERG, ROCK2, RPRD1B, RPS6KB1, RREB1, RTKN2, SALL1, SEMA3C, SFRP2, SHROOM2, SHTN1, SIX2, SLC7A11, SMAD3, SOX2, SOX4, SOX9, SP6, SPRED1, SRGAP2, SSH2, STK24, STRN, SYNJ2BP, SYT7, TACSTD2, THSD7A, TNFRSF21, TNN, TRAF6, TSPAN12, TWSG1, TXNL4B, UBR5, VAV3, VHL, WAPL, XIAP, ZFPM2, ZSWIM6

Column: mmc2.xlsx-381_ED_target_selection-Unnamed_1
Genes (141): ABHD6, ACER2, ACVR1B, ADIPOQ, AGGF1, AGTR2, AKAP5, AMER1, ANGPT1, ANGPT2, APC2, APOLD1, ATXN1, BACH1, BCL2, BIN3, BMI1, BTG2, CAMK1D, CAPN7, CARD11, CCN1, CCR5, CD3E, CDK5R2, CDKN1B, CEP43, CLXN, CNOT6L, CNTF, CNTN2, COL4A4, CSPG4, CUL5, CX3CL1, CXADR, CXCR2, DAAM2, DICER1, DMRTA2, DOCK1, DOT1L, EGR1, F2R, FEZF1, FMN2, FNTB, FOXF1, FOXP1, FRZB, FZR1, GID8, GPAM, GSDME, GSKIP, HAND2, HRH3, HS6ST1, ID4, IL33R, IRS1, ISL1, ITGB3, KLF13, LBH, LEMD3, LEP, LMX1A, LRRC32, MEOX2, MPZL1, MSX2, MYD88, NDFIP1, NKD1, NLGN2, NOTCH4, NR2E3, NTN1, NTRK2, NUS1, OCSTAMP, OTULIN, PAK3, PDGFRA, PLXDC1, PLXNA2, PNP, POFUT1, POFUT3, PPP3R1, PRKAA1, PRKACA, PRKCE, PRNP, PROK2, PSTPIP2, PTGER3, RAB11A, RASGRF1, RECK, RND1, RNF10, SDCBP, SELENON, SEMA3A, SEMA6A, SEMA7A, SH3RF1, SKI, SMAD1, SOCS7, SORL1, SOX11, SPDYA, SRGAP3, SST, STC1, STK10, STK4, STXBP4, TACR1, TBX3, TBXA2R, TCF3, TFAP2B, TFRC, THBS1, TMSB15A, TMSB4X, TNFRSF9, TNFSF13B, TNS1, TRABD2B, TRIM46, TSC1, TSPYL5, VAX1, VPS35, ZAP70, ZC3H12D

Column: mmc2.xlsx-411_WT_target_selection-Unnamed_1
Genes (96): ACVR1C, ADAM12, ADIPOQ, ADTRP, AKAP5, ANO6, APLNR, APOLD1, AUTS2, BRIP1, CACNB4, CAMK1D, CCPG1, CCR1, CDH2, CDH6, CDK6, CHL1, CRKL, CSNK1E, CSNK1G1, CXADR, DUSP1, E2F3, F9, FAM53B, FLRT2, FMNL3, FNTB, FOXO1, FZD1, GCNT2, GOLPH3, GP5, GRK2, GSK3A, GTF2I, HIPK2, ICAM1, ITCH, JAGN1, KAT2B, L1CAM, LEF1, MAGED1, MAP2K1, MAP3K1, MAP4K4, MRTFB, MTDH, MYH9, MYO5A, NR2F2, NRG1, NTRK2, PALLD, PAWR, PDCD2, PDPK1, PDXDC1, PGR, PLXDC1, PLXNA1, POU4F1, PRKCH, PRKCQ, PRPF40A, PTGIS, PTGS2, PTPN14, RCC2, RUNX2, SKAP2, SLC25A27, SOX11, SOX8, SPHK1, STK10, STXBP4, SYNJ2BP, SYT11, TCAF1, TGFBR2, TIGAR, TNFAIP2, TNFRSF9, TPD52, TSC1, TUBB2B, TXNL4B, UNC5C, VASH1, VCAN, WNT4, WWC1, ZNRF3

Column: mmc2.xlsx-411_ED_target_selection-Unnamed_1
Genes (118): ACVR1B, AMOTL1, ARC, ARHGAP35, ARHGEF39, ARID5B, ATXN1, ATXN1L, BARHL1, CAMK2A, CASK, CCNJ, CDC73, CDK5R1, CEACAM1, CELSR2, CLXN, CNTN2, COL5A1, COL8A2, CXCR2, DCLK1, DLC1, DLL4, DPYSL3, ELMO1, EMX2, ENTPD1, ESR1, FGB, FGF17, FGF2, FLT1, FOXE1, GAB1, GAB2, GATA2, GPR173, GRB7, HAVCR2, HPS1, JCAD, KANK2, KCND2, KCNK2, KCTD10, KIT, LIF, LMO4, LRP6, MBD2, MCC, MEGF10, MFN2, MMP24, MOSPD2, MYD88, MYSM1, NACC1, NAMPT, NCOR1, NDE1, NEXMIF, NINJ1, NKD1, NKX3-1, NLE1, NUDT16, ONECUT2, P3H2, PADI2, PAX7, PDK3, PDS5B, PIK3R1, PIP5K1C, PKN2, PLEK, PLXNA4, POFUT1, PRKCA, PRKCE, PTGIR, PURA, RALBP1, RORA, RUFY3, SASH3, SDC1, SELENON, SEMA6A, SEMA6D, SERPINE1, SH3KBP1, SLC4A1, SPN, SRGAP3, SSH1, ST8SIA1, STAT3, STRIP2, STRN, SYNPO2, TACR1, TGM2, TIAM1, TLX3, TMEM119, TMEM127, TNS1, TRPM2, TSKU, VHL, VIPR2, VSIR, WARS1, WDR77, XCL1
